Gene lists read by software from the paper's tables and supplementary files (Rummagene). Names were converted to human gene symbols, whatever the organism studied; row order is not kept.

Genes (7): SLC1A1, SLC6A18, SLC36A2, SLC6A19, SLC7A9, SLC7A7, SLC3A1
Column: main.nxml-Table_2-Gene

Paper: PMC12547869
